Paper: PMC8536549
Gene lists read by software from the paper's tables and supplementary files (Rummagene). Names were converted to human gene symbols, whatever the organism studied; row order is not kept.

Column: 702_2021_2396_MOESM1_ESM.docx-0-Gene
Caption: Supplementary file1 (DOCX 112 KB)
Genes (31): HRH3, FERMT3, CNTNAP2, SLITRK1, TAF1C, NECTIN1, LRRC7, BTBD9, GABRA2, PARD3B, TBCD, HDC, ME3, STIP1, MAOA, COL27A1, DLGAP1, HTR2C, SLC27A2, PICALM, SLC6A3, SLC1A1, BCL11A, POLR3B, GRM5, DLGAP3, COMT, ANKK1, POU1F1, TPH2, DRD2

Column: 702_2021_2396_MOESM1_ESM.docx-1-Gene
Caption: Supplementary file1 (DOCX 112 KB)
Genes (20): SLC6A3, TPH2, POLR3B, DLGAP3, DRD2, PICALM, COMT, TBCD, SLITRK1, COL27A1, ME3, HRH3, HDC, GABRA2, SLC1A1, POU1F1, CNTNAP2, DLGAP1, BTBD9, PARD3B
